Paper: PMC3547704
Source: Rummagene, which extracts columns of genes from supplementary tables. Genes are given as human symbols even where the study used another organism, and not in the table's order.

Column: 1752-0509-6-154-S3.docx-0-MARKER_TFs
Caption: was performed for endoderm and pancreatic markers using the primers listed in Additional file **3**  Additional file 3Transcription factors and primers list.docx  Click here for file
Genes (7): CXCR4, GAPDH, GATA4, ONECUT1, PDX1, POU5F1, SOX17
